Paper: PMC10622646
Gene lists read by software from the paper's tables and supplementary files (Rummagene). Names were converted to human gene symbols, whatever the organism studied; row order is not kept.

Column: LSA-2023-02305_TableS4.xlsx-Sheet1-Table_S4_Differential_splicing_analysis_using_Leafcutter
Genes (117): ABCA1, ADGRE2, AKAP13, APBB3, AREL1, ARPP19, ATG16L2, BAZ2B, BCR, BNIP2, BSG, C5AR1, C9orf72, CARD19, CD47, CD53, CDK11B, CDK14, CDK5RAP2, CHD2, CLEC7A, CLK4, COPE, COPS5, CSF2RB, CSF3R, CYB5R4, DBN1, DDX5, DDX59, DEDD2, DENND3, DNAH1, DOCK5, EIF4E3, EPSTI1, FBXO9, FLCN, FOXP1, FRS2, GAK, GLUL, GPBP1L1, GPR155, GSTK1, GYG1, HCK, IFITM1, IGFLR1, IRAK3, ITGAX, KAT6A, KDM1B, KLHL21, KMT2E, KPNB1, LILRA2, LRRFIP1, LSM14A, MAP2K3, MARCHF5, MARCHF7, MCL1, MOV10, MTRR, MX1, MYO5A, NABP1, NAIP, NPIPA6, NPIPA9, NQO2, NSMCE2, NXPE3, OGA, OS9, PDLIM7, PEAK1, PECAM1, PKN2, PLXNC1, PPCS, PPP4R1, PROK2, PSME3IP1, PTPRJ, R3HDM4, RBX1, RC3H1, RFX3, RGL4, RNF213, RPS6KA1, RPS6KB1, RSRP1, SERPINA1, SERPINB9, SF1, SHISA5, SIGLEC9, SIRPB2, SLC11A1, SLC25A37, SLC6A6, SMARCD3, STX11, SYNE1, SYNRG, TLR2, TRIM25, UBE3A, UHRF2, USP32, WDFY3, XAF1, ZNF350, ZNF611

Column: LSA-2023-02305_TableS4.xlsx-Sheet1-Unnamed_6
Genes (29): AOAH, ATG16L2, CD47, CSF2RB, DDX5, DENND3, DIAPH1, DYRK1A, EIF4E3, EPSTI1, INPP4A, ITGAX, KAT6A, MINDY1, MYO5A, NAIP, NPIPA6, NSMCE2, OSBPL8, PGS1, PSEN1, SERPINA1, SLC11A1, SLC22A15, SMARCD3, STAT5B, STX11, TREM1, TRIM25
